Gene lists read by software from the paper's tables and supplementary files (Rummagene). Names were converted to human gene symbols, whatever the organism studied; row order is not kept.

Genes (7): IL1B, CXCL1, CCL1, IL6, CXCL5, CXCL3, TNF
Column: 1472-6831-14-80.nxml--Gene
Caption: multi-species biofilm stimulated OKF6 cells to ensure the biofilm induced inflammatory mediators. Using the RT**2**  Pro-inflammatory response to untreated biofilmsIL-1IL-1BIL-6TNFCSF-2CSF-3IL-8CXCL1CXCL3CXCL5CCL1

Paper: PMC4080992
